Paper: PMC11349668
Gene lists read by software from the paper's tables and supplementary files (Rummagene). Names were converted to human gene symbols, whatever the organism studied; row order is not kept.

Column: fcell-12-1420413.nxml-TABLE_3-Name
Genes (5): CPQ, EOGT, NDST1, PIGK, TSPAN4
